Paper: PMC7865449
Gene lists read by software from the paper's tables and supplementary files (Rummagene). Names were converted to human gene symbols, whatever the organism studied; row order is not kept.

Column: ijms-22-01257.nxml--Formulation
Caption: The final output of all the DOE is summarized in **Table 2**  Full factorial design of experiment using JMP softwareEE%F1F2F3F4F5F6F7F8F9F10F11
Genes (9): ATP5PF, F10, F11, F2, F3, F5, F7, F8, F9
